Source: Rummagene, which extracts columns of genes from supplementary tables. Genes are given as human symbols even where the study used another organism, and not in the table's order.

Genes (5): ATF3, SLC17A6, SLC17A7, TH, TRPV1
Column: v1.xml-Table_1-Unnamed_0

Paper: PMC5303619
